Paper: PMC11258138
Source: Rummagene, which extracts columns of genes from supplementary tables. Genes are given as human symbols even where the study used another organism, and not in the table's order.

Column: 41419_2024_Article_6893.nxml-Table_1-Gene_up; 41419_2024_Article_6893.nxml-Table_1-Ensembl99_ID
Genes (10): LRRN1, SLC7A2, LCN2, PLA2G2A, CRYAB, PXYLP1, SYT4, OR51E1, PRSS1, HIPK3

Column: 41419_2024_Article_6893.nxml-Table_1-Gene_Down; 41419_2024_Article_6893.nxml-Table_1-Ensembl99_ID_1
Genes (8): UGT2B11, ODAM, F5, HIBCH, AGR2, ITGA1, SIPA1L2, UGT2B28

Column: 41419_2024_6893_MOESM2_ESM.xlsx-Figure_4d-Unnamed_1; 41419_2024_6893_MOESM2_ESM.xlsx-Figure_4d-Unnamed_9; 41419_2024_6893_MOESM2_ESM.xlsx-Figure_4d-Unnamed_17
Genes (5): MMUT, PCCA, MCEE, HIBCH, PCCB

Column: 41419_2024_6893_MOESM2_ESM.xlsx-Figure_4i-Unnamed_1; 41419_2024_6893_MOESM2_ESM.xlsx-Figure_4i-Unnamed_9; 41419_2024_6893_MOESM2_ESM.xlsx-Figure_4i-Unnamed_17
Genes (5): ACAT1, HMGCS1, HIBCH, GOT2, HMGCR

Column: 41419_2024_6893_MOESM4_ESM.docx-1-Gene
Genes (19): BCAT2, PCCA, MMUT, HIBCH, ACAT1, RPL32, SDHD, MCCC2, PCCB, HMGCR, SDHB, HMGCS1, SDHC, SLC25A10, SDHA, SUCLG2, GOT2, BCAT1, MCEE

Column: 41419_2024_6893_MOESM4_ESM.docx-2-Gene
Genes (40): NDUFB3, RPN2, RAB18, SCP2, TMED10, PPCS, C1GALT1C1, STAMBP, CDK18, MPHOSPH6, MED31, GPHN, DOK3, ALDH9A1, MDH1, OS9, SUCLG2, ARL1, CPT2, ACADSB, SKIC8, SELENOF, EMC7, ADI1, SEMA6C, ERLEC1, ATP5PB, SDHC, HDHD2, TMEM59, MYCBP, PDIA3, OR51E2, PCCA, UQCRFS1, ZSWIM4, HADHB, ETFA, PPA2, MLH1
